Paper: PMC4150521
Gene lists read by software from the paper's tables and supplementary files (Rummagene). Names were converted to human gene symbols, whatever the organism studied; row order is not kept.

Column: BMRI2014-791238.pdf-3-Gene
Genes (21): APLP2, APP, CD4, CD80, CD86, CD8A, HFE, HLA-A, HLA-B, HLA-C, HLA-DRB1, ICAM1, IFNG, IL1B, IL2, ITGAL, ITGB2, SELL, SELP, TYR, WT1

Column: BMRI2014-791238.pdf-4-Node_name
Genes (12): A2M, EZR, FUT4, GRB2, ICAM3, ICAM5, IL2RA, ITGAM, KNG1, PRTN3, PTPRC, RANBP9
